Paper: PMC8361274
Gene lists read by software from the paper's tables and supplementary files (Rummagene). Names were converted to human gene symbols, whatever the organism studied; row order is not kept.

Column: mmc1.xlsx-Targets_overlapped_to_RNA-seq-Target_Name
Caption: Multimedia component 1
Genes (360): AAMP ACADSB ACSS1 ADAMTSL1 ADD3 ADGRG2 ADSL AGTPBP1 AIG1 ANKRD46 ANP32A ANXA5 AP1AR AP3S2 APOL4 APPL1 ARIH1 ARRDC3 ATG10 ATG14 B4GALT1 BLTP2 BNIP3 BRWD1 BSDC1 BTBD9 BTF3 C2CD4A C2orf68 C9orf78 CBX5 CCDC141 CCDC32 CCDC9B CCSER2 CD47 CD59 CD99L2 CDH2 CDH6 CDK12 CELF5 CEMIP2 CHDH CHEK1 CHL1 CLIP1 CLU CMBL CNN3 COA8 COBLL1 COL12A1 COL4A5 COL6A3 CORO1C CORO2A CPE CPSF2 CREB5 CRH CXXC4 CXorf38 CYP20A1 DDX18 DDX55 DIP2B DLK1 DNAL1 DRAXIN DST DSTN DSTYK DTD2 DTNA EAF1 EBPL ECI2 EEF1A1 EEF2K EGF ENO2 EPB41L2 EPB41L4A ESF1 ESYT2 ETF1 EVI5 F11 F2R FAM131A FAM135A FAM217B FAM219B FARSB FAT3 FBXO11 FBXO7 FFAR4 FGF9 FILIP1L FKBP10 FKBP14 FN1 FNBP1 FRYL FRZB GALNT10 GASK1B GCFC2 GNB5 GNL3L GPR61 GPX8 GRAMD2B GRB10 GRB2 GRK4 GRM6 GTF2B GTPBP8 H3-3B HAUS5 HEPH HIVEP3 HMGN3 HPGD HPS5 HS2ST1 HSPA14 HUNK ICA1L ICMT IGF1R IGFBPL1 IMPA2 IRGQ ITIH5 KBTBD4 KBTBD8 KIF27 KIFC2 KLF6 KLHDC7A KLHL13 KLHL24 KLRD1 KPNA4 KREMEN1 KRIT1 L2HGDH LAMP1 LEPROTL1 LETM1 LONRF2 LRRC17 LSAMP LTAP1 LTBP1 LTO1 LUM MAN1B1 MAP3K9 MAP4K4 MAPK8 MCAM MCFD2 MECP2 MFN1 MIEF1 MINDY2 MNAT1 MR1 MRPL49 MSANTD4 MTMR11 MTMR9 MTPN MYNN NAA25 NAP1L1 NBPF12 NBPF15 NBPF3 NECTIN1 NEGR1 NETO2 NF2 NFIA NIPAL2 NLN NMT2 NOC3L NTPCR NUB1 NUDCD3 ORC6 OTUD3 P4HA1 PALLD PBRM1 PCDHA10 PCLAF PDE6A PDGFD PDHA1 PDIA4 PDK4 PDZD8 PEAK1 PFKFB2 PGGHG PHLDB2 PIGN PIGX PLCL1 POLR2A PPM1K PPP1R12B PPP1R1A PPP1R2 PREPL PRKN PRP4K PRUNE1 PTPN3 PWWP3B PXDN RAB11A RAB21 RAB3C RABL3 RASA1 RBBP4 RBBP5 RBFA RBM33 RCN2 REV3L RHBDD1 RIMS2 RIN2 RIPK1 RNF103 RNFT2 ROBO1 RPL15 RPL18 RPL24 RPL37 RPL8 RPS3 RPS6 RPS7 RRAGD RUBCN SAMD8 SCNN1G SCRN1 SDAD1 SEC16A SEC63 SELENOK SEMA5A SEZ6L SFMBT1 SFPQ SGCD SHISA7 SHISAL1 SIK2 SIN3B SIRT2 SLC25A53 SLC30A10 SLC30A4 SLC35F6 SLC39A10 SLC39A14 SLC39A6 SLC4A4 SMAD2 SMC6 SMS SNAP25 SNURF SNX16 SNX27 SNX30 SPARC SPC25 SPOCK1 SPOPL SPTLC2 SPTLC3 SREK1IP1 SRGAP3 SRPRB ST13 ST6GAL1 STAT5B STAU2 STK38L STK4 STON2 STOX2 SUZ12 SV2B SYAP1 SYNE2 SZT2 TACC1 TANC2 TARS3 TBX2 TCEAL4 TDRD1 TGFB2 TGFB3 TM4SF18 TM4SF20 TM7SF3 TMEM141 TMT1A TNS3 TOR1AIP2 TRAPPC4 TRIM45 TTPAL TTR UBA52 UBC UBE2G1 UGT8 USP25 USP3 USP4 VASH2 VAT1L VAV3 VIL1 VKORC1L1 WASF2 WSCD2 WWP1 XPNPEP3 ZC3H8 ZFP30 ZFYVE16 ZHX3 ZNF177 ZNF226 ZNF248 ZNF395 ZNF492 ZNF493 ZNF587 ZNF667 ZNF669 ZNF793
